Paper: PMC13572206
Source: Rummagene, which extracts columns of genes from supplementary tables. Genes are given as human symbols even where the study used another organism, and not in the table's order.

Column: mmc1.docx-0-Gene
Genes (9): GSDMD HK2 MLKL NLRP3 MFN2 BCL2 RIPK1 PKM IL6

Column: mmc1.docx-1-抗体
Genes (12): GAPDH NLRP3 IL6 EIF2AK3 HK2 DDIT3 MFN2 BCL2 PKM MLKL GSDMD RIPK1
